Paper: PMC12385711
Source: Rummagene, which extracts columns of genes from supplementary tables. Genes are given as human symbols even where the study used another organism, and not in the table's order.

Column: genes-16-00906.nxml-Table_1-Unnamed_2
Genes (8): ABCB1, ATP2A3, CNTN5, GRIN2B, IQCH, SH3GL3, UNC5C, USP10
